Paper: PMC4587967
Source: Rummagene, which extracts columns of genes from supplementary tables. Genes are given as human symbols even where the study used another organism, and not in the table's order.

Column: pone.0139324.s002.txt--Gene_Symbol; pone.0139324.s001.txt--Gene_Symbol
Caption: FB vs. T, MB vs. O, MB vs. T, and O vs. T, respectively (**S2 Appendix**)  Output breed.(TXT)  Click here for additional data file
Genes (1798): TINAG SUMO2 FIBIN GSX2 HMGB4 RDH8 CERS2 NRTN WDR41 NDE1 ASXL2 MYRF PPIA PHF2 PAX3 CNIH2 RFESD CIB2 JTB GBX2 FRMD3 GNAT2 MORN2 CKAP5 EP400 LHX1 H2AZ1 GCNT1 SPAG8 RBM10 ADARB1 PHKG1 SAT2 HAMP CR2 PSMF1 SHF MUC4 CDC23 SWT1 RBM28 PDE1C PLVAP ATF4 CDC37 MARK2 PPIL6 GFRAL HAGH SHOC2 TNNC2 TFPT WNT3A CXXC4 TNPO1 TECTB STAB2 FOXP2 BAZ2A SUMO3 FOXL1 TACR2 AOC3 MCCC2 LTA WNT9B NRG1 SUPT16H SCRN1 EMID1 ISOC1 APEX1 GRHPR EMC10 IRF4 EGR1 OTOL1 PABPN1 CPLANE2 PGAP3 PABPC1 GUCY2F PRL GIPC3 DDX6 WNT2 THOC5 RAB2A EIF3M UPK3A SNX18 MYH1 PMP22 ST14 HAX1 BLOC1S1 LTC4S DAG1 SAE1 ACER1 STRAP MYO1E IFI6 CMBL OTX1 GPR22 EIF3H GATM IL11 RSPH1 RAD17 SLC25A30 SKAP1 ATP4A PRR7 GRWD1 SULT4A1 SLC44A2 NGDN TTYH3 COX5A LGSN BAG6 LRRC2 TRIP4 LHX2 GDF11 GTF2B LIF OTUD5 UBQLN2 AHSG MEMO1 SCN2A SCYL1 MLLT3 ALG12 PAX5 ATG4D CHST8 HABP2 GLIS2 GNAI2 SIL1 TWNK AP1B1 VASN SLC49A4 UBAP2 ACSM3 DBP CD28 TRPT1 EIF3F FGF16 SERF2 IL10 KCNQ4 OR6B1 LIX1 LMTK3 EVX2 EGR2 RXRG TENM3 CD5 F13B CLIP3 GBX1 CDCA4 GDF9 VEPH1 CPSF7 ANKK1 SHB AMPH DNMT1 SMAGP S100B ZMAT5 ZDBF2 SCN5A PRR16 CTSV NR1H4 ARL2 LSM2 DDX1 INPPL1 HCFC2 FMNL2 FGF10 TEKT1 SERPINA1 POGLUT2 DOK3 NCALD COPS7A VAPB H1-8 LAMC2 ARPC4 NECTIN4 TBL1X LMO7 CTRL COX5B JAZF1 UTP6 TFAM DPF1 ZFHX3 EYA1 CTCFL RBM24 RAB4B FKBP6 SOCS1 PKD2 TFDP1 CCL19 CYCS SUPT6H GZF1 KCTD1 USH2A OSR1 MEF2B ARRB1 ICOS OMG UBE2M TPR DEGS2 INTS12 MBD1 PLEC MT-CO1 ATG5 OTUB1 NQO1 KLK14 MXD4 GMEB1 CD83 MDC1 LMAN2 HRG TGIF2 SBK1 PFDN1 FOXK1 LTV1 BACC1 AMBP RTN2 GPR6 KCNH2 KNG1 FURIN SRMS ZAN NARF NIT1 OVOL2 PRELP ENPP7 LSM4 EPYC OR2J2 ANO1 ZAP70 NRBP2 POP4 RAC1 PDYN PIM1 EGR4 FUT5 KIFAP3 HMGA2 BRCC3 BET1 PLIN3 EIF3I WNT1 PFDN4 FBXW9 OSR2 WAS DMRT1 NKPD1 HPSE SEC62 APOC2 SOX5 FOXP3 ATF1 PLK1 PRSS2 AP3D1 DSG4 MRAP VAMP5 CBY2 CERS6 PDCL3 TGM6 FN1 CD2BP2 TRPV4 FNTA SIX3 SHH GRM4 SLC24A2 NHSL1 HSPB3 RBM27 TAPBP TNNI1 UTS2B STIP1 DAB2 NAA38 ALG2 BCL2 CTIF MATN1 GAS6 IKZF4 TGM3 TAAR1 ARL9 ZGLP1 RAG1 BICD1 NIPAL1 NIPA2 NUP62 PABPC4 ANXA5 EHMT2 ACTN2 MED25 COX8A CHD1 PKHD1 TCIRG1 KCNK2 CHMP7 BCOR VAX1 TAB2 SCN1B SNX29 PLPPR2 SGTB DHRS7 GUCY2C DNM2 CSK TBCB CTU1 ECH1 LMNB1 CARTPT BAMBI GPBP1 MSH3 MALT1 ZIC1 SUGT1 ELOF1 SKP1 PLAC8 MSRA UQCRQ LGR6 HBEGF CWC15 SALL2 DAPK3 SHOX2 PSMD8 VPS4B LDHD CCDC9 FMO5 CWC22 AIMP2 FASTKD4 UGT8 KCNB2 UPK1B NET1 NOSIP YIPF6 SND1 ETS2 GPX4 TNNT1 RAB7A MLEC NPW BRAF PARN DDX4 MSMP TNKS2 IL6 FERMT3 FOXI1 ILKAP ALX4 TET3 SP9 RRBP1 ELP2 OXA1L HUWE1 PELP1 HMX2 ARMC5 CNN3 MCHR1 TNMD CD99 PDE4A G0S2 CASQ2 TDRD7 CASQ1 EMC2 DCN CLK1 ENY2 YIF1B IP6K2 ELP5 ZEB2 EYS FKBP8 FEZF2 ACMSD GALR2 SATB1 RPA2 WNT7B GPR12 TIMM50 CNN1 GSX1 BTC ISX PHF8 INHBC UCN3 NREP PDZD4 VPS41 TMCO4 GLRA2 VEGFC NOS1 ECSIT LTBP3 PRR12 ID2 GPR87 RALA GSC ICMT HABP4 KCNA3 EMC4 SP7 EFNA5 HSFY1 ERH ITK CTSE PRG3 TSKU EVI2B IGFBP3 RBX1 GPX1 LENG1 AKT2 NRG3 GSTM3 PCBP2 HIPK2 VDAC1 CABP2 FLRT1 RBM25 HM13 ESPNL CUL7 XKR9 AQP5 HDAC5 SYT17 OBSCN KCTD4 RNF14 PDE6D FGF20 CSRP3 TTLL1 STAC3 ETV6 AVPR2 HK2 OGFR ROMO1 WDR46 PLIN1 TAMALIN RAD50 NOL4 POLR1G NEK6 TNF CNGA3 DNAAF4 PEX19 PLCG1 SLC24A1 CD247 NR1D1 OCEL1 FUT4 SP5 BLM CPT1C MMP16 LUM OTP LTBP1 CCN6 GNAQ DNMBP RSU1 SYT2 UPK3B CEP20 DERA PSMD4 PKP2 JUND BIN3 PSCA NDNF E2F1 HBB HSPB1 SOX4 ADH1A ADM2 LZTS2 ISCA1 NDST4 EFNA2 POLR2A DCT PELO PHF23 ZBTB4 RBMS2 SMC2 BMPER ROS1 ABCD2 CRTAP NUCKS1 SAMD5 PARP6 HCN1 NIPAL2 HES1 ZMAT2 GIGYF1 RDH12 FOXP4 PTS GPC1 GFPT2 GHITM ZBED6 PRDM5 APOF CCL20 PRPF19 NACA TADA3 RC3H2 NOP10 RSPO3 CRIP1 RGMB AKAP1 ZNG1A HSPA9 BEST4 CNOT3 ATG10 EMX1 FETUB GPS2 NFKBIA BOLA1 PSMG3 BCL3 MAST1 IVNS1ABP MIXL1 PRLHR LYPD3 TBX22 PRMT1 G2E3 ILF3 YAF2 ARSB GLRA1 VAV1 SIX6 NCAM2 FGF23 KDM3B ESM1 SNX25 BBS1 CDCA3 BATF3 RNF24 DCAF6 C1QL2 DUSP29 OTOP1 TEAD1 PEPC CD40LG SENP3 LNP1 CPEB1 LPAR2 PDE4D LAS1L ZP3 CLCA2 GNAI3 MNS1 RECQL4 VAMP2 PIAS4 REC8 SYVN1 MT-CO2 S100Z OTOR BDNF SOCS6 SMAD4 SSBP3 KIF3A HMX1 EOMES UGDH PENK GPHA2 DMPK FBXO21 TECRL LMX1A DHX32 DDAH1 VWA2 PHF20 FLRT3 SGCA H2AZ2 RRAGC PYM1 CDC42EP3 SETD9 CAVIN4 IL23R H2AX TRIM28 DEDD SPAG1 ERP44 PCSK5 EFEMP1 EGR3 PDILT G6PC1 CPNE5 EEF1G BUD13 ACTB TUT7 KRI1 PLLP PREX2 C1QC HEMGN PPM1E POLR3C COQ2 HSPA1A TRIL METRN AKAP5 MTR MMP14 TFE3 KIF19 POC1A EFNA4 H2AJ INSM2 TMED4 GRM7 EBF3 PHC2 RNF41 VEGFD GLRX3 PAX9 HAO1 PUS3 EFHD2 PRDM8 CREM NR3C1 CSRP2 CAMLG SPTBN1 FGF1 RAMP3 TDRD6 UBL3 CD248 EHD2 ART1 TAF6L TRMT5 FLOT1 CUBN CRLF2 MTFR1 GBA3 PDRG1 MYO15A RIF1 TMED6 N4BP3 FGFR4 PDE3A TOX3 TMOD4 CXXC1 EDEM2 GALR1 TCF25 PELI1 MYT1L PPP1R13L TESC TLK1 TRIM71 OSCP1 GYS2 TENT2 CLN6 WFDC2 TGM1 ESRP1 GPRC5A CCR1 MIOX CADM3 RGS20 ASTL JDP2 LCMT1 DNPEP FRMD7 IL20 AP1S1 PQBP1 SMAD6 DHFR ERI3 ADGRV1 MMP7 FIG4 SLC30A5 LYRM7 HLX SESN1 CENPH PSD4 HIF3A SCD5 SLC31A2 PUF60 HNRNPL EMP1 SULT1B1 RAB25 OLIG3 LPAR1 ANXA4 LSM6 PCDH7 LRIT1 CHMP5 AP3B2 PCSK9 AP5S1 PPT2 SPAG7 VIP MELK MED7 CARD8 CDK15 NPFFR2 PDIA3 CLPP WBP1L HNF1B CEP97 DHX9 HNRNPC MITF NPS ISL2 CLPX NSD1 KRT8 AMFR HOOK2 DPM3 RAB12 RAB38 TBX5 RAP2B TOMM40 UBN2 UQCRB OPA3 TENT4B JADE2 THAP7 CHD5 RASEF PSENEN LGI1 H2BC21 EREG MYADM LCK TNNI2 KLK12 SPG21 SRCAP TPM1 TPMT ELMO1 SPOP FIGLA GRP P4HTM ID1 FZD7 CIC DKK1 RUNX2 CBX5 FOLR3 SURF1 PRPS2 KLHL5 HHEX DMBT1 DNAJC19 VPS72 NFIC MYH2 SEA KIF17 ARSG WIPF2 DDIT4 COPS5 APH1A KCNK9 RAN LY86 RND2 VSX2 MAGI3 SEC13 UQCR11 CD79A CTBP2 LDHA TLE4 ABCB4 CNOT2 HELT LDLR IFIT5 NAA10 CLCA4 ANXA2 RP1 SCRN2 MYL6 TPRN CCL17 ETFB LYPD2 EPHA7 KCNQ5 XRCC4 MYO9A MOB1A PLOD3 IKBKE P2RX2 CLCA1 NR2E1 SETD6 NIPBL SZRD1 ARMC7 PSMD3 LIMS3 TRPM6 EFNA1 CCL4 FABP2 RAB15 ANLN CLMP KSR2 MN1 CDK2 JAK3 RGS11 FAT2 PTF1A ING2 HIF1A HBE1 MYH3 PLCH2 MYH8 RTN3 FHOD3 ADNP2 OPN4 P2RY10 KLF5 DAD1 CBX4 NECTIN1 MUSK OST4 MC2R LRRC1 RBFA RAP1GDS1 MFAP1 BMI1 CTDP1 RFT1 ELOVL4 RAB4A STAG3 EDNRB NAA50 JPT1 SOCS2 TP53RK EPHB4 PPCS SDR16C5 FOXA1 FOXC2 DRGX GHR TNNT2 STX1B FOXC1 RARA SRPK3 MMP11 RBM7 FIS1 DTX3 SRGN PRPH2 CCNO SIAH3 OAZ2 SP8 SIPA1 MPC2 SF3A1 ABCG8 SOX1 LMOD2 RBM42 PPIH GNL3L MSH6 UCKL1 RGS13 HYAL2 MFAP4 RBM8A TMA16 MAF1 FGD5 GNE ACAA1 UBE2F CH25H SGK3 UBXN6 TFPI2 GPAT4 ODR4 ARSD AJAP1 KLK11 CLN5 FBLN2 RFX1 GTSF1 SP2 CSRP1 RENBP ATF2 ACADL PACS1 GNA14 SLC30A2 TOP2B AIG1 STK38 GSTA1 SCX MYOC HEY1 ASIC5 ASB16 MECP2 MGP TXK FBXL3 NAT8 RORB RTN4R MTF2 SOX11 SPC24 IL12B MYLK KLK6 JAK1 TLE5 SLC29A1 EMX2 BMP4 ING4 ROBO1 NPM1 FBXO3 EHBP1 SCN9A NONO PDCL2 CCL13 MAST4 ATAD2 SYT1 SAMD7 SERPINA10 MYO1G CTCF SESN3 VIPR1 PDPK1 LMO1 SULT2B1 SYPL1 COX16 SNX33 HPRT1 DSG3 IRF1 GNAL IL7R RYBP AMD1 SKOR1 STX8 SOX14 GRM8 APOA1 AP1M1 ADPRH NEFL RND1 TFAP4 SGK1 CAV3 SCG2 KIF6 FGF7 ABCG5 TULP1 WDR86 SPEG GKN1 RAB6A AQP3 NRN1L AIF1L STX5 MAX PPDPF MYH7 DAZL NOL9 TFRC ACVR1 PEX12 ERBB4 MYOCD MEP1B ZBTB3 CD180 FBLN1 CALR NAV1 SCRT1 PNOC PLK3 BNC2 USH1G DCAF5 FAM20C GRIA3 IRX4 TAF9 GNAO1 TBCA RBM14 CER1 GFRA2 FCER2 GKN2 BZW1 POMC MANF CDK16 ECI2 ZIC5 CDK7 PNO1 CD81 UQCRC2 LCAT ZIC2 EVL KLKB1 GRINA EAF2 GATD3 CCL5 FLNC ACYP2 FKBPL CCDC88A STRN4 TFF2 INHBB PLP2 EIF3G CCL21 KCNA7 UBE2B OVOL1 XCL1 FOXG1 APOA4 SNX6 SRXN1 OPN5 FDX1 LPAR4 BEST1 GRIK4 NFU1 UBL5 INTS5 BHMT HSD17B10 RIC3 DNA2 OSTF1 IER5L CTXN3 FAIM VPS52 NPTX2 RS1 ERF ALDH5A1 PIMREG WNT7A ZP2 ELF3 IL2RB WWOX GPR18 SARM1 NOX3 COPZ1 MMP13 OTOG MYCBP CR1 FBXO4 GSTM2 TFR2 PPIL1 SFRP2 ATP6V1F C1QL4 IAPP ABI3 CERS3 HPCA PATL1 HGD PAX6 YRDC TSR2 TLE1 RXRA SPAG5 HUS1 RNF43 CCNE1 LIPM EMP2 CHIA HES2 UFC1 VSIG1 TSHR RNF40 EBF1 SNX30 ZFHX4 TRAF3IP2 HSPA5 PJA2 TOMM7 TAF15 NR2E3 TMPRSS15 FAT4 PTH1R THY1 FEZF1 PSIP1 SULT1C4 U2AF2 OTUD1 IRAK2 MCF2L CCNT1 FLI1 SMYD4 PIRT ANK1 ANAPC15 CRY1 ERP27 GIPR DAXX FXN TMC2 GRIK5 ANAPC16 EGFR IFNB1 NPM3 SYCN FGF18 RHOA FAM3B CTRC NRARP LHX6 MGARP CRHBP RDM1 TUSC3 CASP6 NPAS4 TNNC1 FUT7 GOLM1 CHAD FIBP SAMD1 IL23A MNX1 RBBP7 SHOX IQCB1 RAB20 MTCL2 NEDD8 CIAO1 FOXP1 OTOS POC1B GPR85 NKD1 CPXM1 SUSD2 HDDC2 PRDM6 TPPP3 YPEL4 SPAG6 PEPB ZNF22 WAC AANAT TYRP1 MIF DNTT COPS4 CNTD1 HIC2 NTRK1 SOCS3 ASAH2 OR4S2 LMO4 SH2D5 SNF8 KCNN4 MCTP1 SMC5 CDHR5 PDK2 PNKP ITM2B DRC4 LMO2 VAC14 CERKL BFSP2 SNX1 CTXN1 ATOH8 POMP PACRG MYOM3 ENDOU EHF CCER1 GPR35 TOX NPY DDX25 PARK7 DCX ZFPL1 TECTA MUC16 CCR4 MYH13 NR1I2 LY6E ADRM1 LOXL4 RRN3 GNMT GSTA3 RRP12 LITAF FCRL1 VWDE EGLN1 SPSB1 VPS16 MYO5A TEKT4 HTRA1 C1QB GUCY2D GAS7 GPR83 F11R SRSF6 SCN3A BMP2 BAG3 RIOK2 PRSS3 FOSB ALX1 ADGRB2 RRAS2 DPM1 DDA1 SPC25 EXOC3 STX3 STBD1 GRN LIPH FMOD RHOB CDX1 IMP4 GREM1 NUDT16L1 MUC5B NFE2 UCHL1 HINT2 RTN1 CCN4 KLF4 KCNN3 PPP1CA CSF1 PDGFC CAB39 LEF1 POLR3D OTOGL ARTN GPX2 MARK4 CABP4 FOXF1 UXS1 OMP KHSRP PRPS1 PROX1 ATP6V0C FOXN1 HCK CYTL1 DDX5 DCTN2 EI24 HKDC1 PDIA2 SYPL2 XDH CHODL NPAS3 NFIX EPAS1 RAD18 MEOX1 HSF1 MRC1 RFC4 STC2 PPP6R2 JAG1 BASP1 CEL FUT9 TMTC2 FCGBP GLRA3 NMU SFRP5 REEP6 FRY NFS1 LHX8 SGCD RAB1A TM2D2 KCMF1 PIGR ESPN PATZ1 MUC1 TOMT OAZ1 HNF4G HTD2 VAX2 IL21R ZFPM1 WEE1 EPHB3 S100A6 NSUN2 WNT8B RUNX3 ARFGEF1 SSBP2 NYX KDM6B FKBP5 SOX21 USF1 ACTN4 HEBP1 KIF27 COG4 E2F3 SLC35C1 EMC8 FOXD1 CHST4 KCND2 CDK5 FOS HID1 TYK2 CD63 NPTX1 FOXI3 KDM4B MED27 P2RY4 FASTK RHEB FOXD3 NMS NPTN OCA2 CCNH VWC2 HDGF EFEMP2 ADD2 MAML1 NCBP2 PSMD6 ELOB SOX3 TONSL TNNT3 CRTC2 BSCL2 RFWD3 MSH2 NFIB CFDP1 PYY CETN3 WASF1 PROX2 FGF12 SCN8A GBA2 TSSK6 VDAC2 ANKH SMYD2 CHST9 UBE2S GRIK1 AEBP1 GPR20 DCDC2 FABP4 DSN1 PURG RNH1 BCAR1 PCNA SPEF2 RFX3 WDR76 RIPK3 GSTA2 GREM2 LAMTOR5 NFIA ABHD6 GATA1 DKK3 CNOT6 GRM6 GRIP1 AFP OXSR1 SNAP91 DNM1L MFRP RIMS1 MACF1 CDK1 MSX2 KIF1C TRIOBP ELF5 APOA2 CCR7 NXPH4 QRFPR NFKBIB RSAD2 TOP1 EPHX4 TFG PATL2 CTBP1 KIF12 GALE A2ML1 ATG2A C4BPA SUPT5H STMN4 BMP15 FXYD1 AP1S3 CLNK ZPBP2 STAT4 TARBP2 MND1 SF3B5 SAMD3 NPSR1 APH1B PEBP4 ADAT3 PPIP5K2 OPCML PTPRJ MAPK8 APOB VEZF1 GPM6A DCP2 GHSR PLD3 WDR70 ARL8A FIGN DOC2B ACTC1 CBLL1 UXT ACTL9 EBP EPPK1 SPIC ITCH MTFP1 BTG1 COX18 KCND3 WNT5A RHOH NF1 SPCS2 PRG4 EFNA3 TRIT1 HDAC6 LSM12 MEGF8 TLX1 SRSF1 RYR3 TADA2B MGST1 NOP16 CETP NR0B1 PTN ABI2 RAB9A SKOR2 ZC3H4 CPNE1 MAP9 GPT USH1C ERVW-1 FMNL3 HNF4A WNT9A GMDS ACTA1 CARM1 ERCC4 ASMT MDH1B KCNV2 RBPMS CRNN BBS2 EIF3E SPDEF ATP5ME RAB17 RPRML AP1AR CHST2 EIF1 NRIP1 MTX1 TDRD5 CAPSL SMOX SV2C MYH6 KIFBP RBM19 CXCL8 EXOC1 RIPK4 CCKAR ROBO3 MAML2 PTEN MAS1 SGK2 FOXN3 BEND4 CD55 GRIK3 RGN POLR2I VSIG8 POLR1E CPT1B DHX34 SCN1A CTXN2 FRAS1 MAFG EPB42 DTHD1 SAT1 MUC2 DDX21 GATA5 CHKA OTX2 FYRD1 SDC4 TPPP2 ISL1 PHF7 YIPF5 LIN37 MYH7B LHX5 DGAT1 FOXB2 CCR10 CCT6A NYAP1 SCRT2 NDRG3 CBARP RUNDC1 BAD NCS1 IL17B SNRPD2 RELB STAR
